Paper: PMC10238406
Source: Rummagene, which extracts columns of genes from supplementary tables. Genes are given as human symbols even where the study used another organism, and not in the table's order.

Column: 42003_2023_4964_MOESM4_ESM.xlsx-SupData8_-_down_ASvsYS-intersections
Caption: were related to immunoglobulin production, including Igkv8-19, Ighm, Igkc, Igkj5, and Igkj1 (Supplementary Data **4**)  Supplementary Data 1–12
Genes (6): DIO1 AACS HHEX HACL1 ANGPTL8 ID3

Column: 42003_2023_4964_MOESM4_ESM.xlsx-SupData9_-_up_ABvsYB-intersections
Caption: were related to immunoglobulin production, including Igkv8-19, Ighm, Igkc, Igkj5, and Igkj1 (Supplementary Data **4**)  Supplementary Data 1–12
Genes (13): SYVN1 TNNC2 ID2 B3GALT1 HMOX1 HHEX ARFGAP3 HSPA5 MYL11 CSAD TXNIP CKM MGAT2

Column: 42003_2023_4964_MOESM4_ESM.xlsx-SupData12_-_Upstream_regulators-Upstream_Regulator
Caption: were related to immunoglobulin production, including Igkv8-19, Ighm, Igkc, Igkj5, and Igkj1 (Supplementary Data **4**)  Supplementary Data 1–12
Genes (15): GSR ERN1 ATP7B NAMPT NCOA2 LEP ZBTB20 TXNRD1 AHR ATF6 IL6 STAT5B S100A4 EIF2AK3 IL1B
